Paper: PMC7596066
Source: Rummagene, which extracts columns of genes from supplementary tables. Genes are given as human symbols even where the study used another organism, and not in the table's order.

Column: 41598_2020_73482_MOESM1_ESM.docx-1-Gene
Caption: rectal bleeding and rectal prolapse at age 2 years and 9 months (Supplementary Figure **1A**)  Supplementary Information 1
Genes (6): MYO18B, OMG, SPATA31A6, SSH2, THOC2, UBR5
